Gene lists read by software from the paper's tables and supplementary files (Rummagene). Names were converted to human gene symbols, whatever the organism studied; row order is not kept.

Genes (11): ASXL1, CD247, CLCN7, DDX3X, GNAZ, HSPA12A, LRIF1, TMEM121, TYK2, VWA5A, ZNF772
Column: CCR3-8-2251.nxml--Gene
Caption: We identified **1**  List of the 13 mutations found in the leukemic cellsASXL1CD247CLCN7DDX3XGNAZHSPA12ALINC00403LRIF1SLCO1B7TMEM121TYK2VWA5AZNF772

Paper: PMC7669389
